Paper: PMC7954855 (part 1 of 2)
Source: Rummagene, which extracts columns of genes from supplementary tables. Genes are given as human symbols even where the study used another organism, and not in the table's order.

Column: 41467_2021_21859_MOESM8_ESM.xlsx-STA-NB-6_15min-vs-control-Kinase_Gene; 41467_2021_21859_MOESM8_ESM.xlsx-STA-NB-6_30min-vs-control-Kinase_Gene; 41467_2021_21859_MOESM8_ESM.xlsx-STA-NB-6_60min-vs-control-Kinase_Gene; 41467_2021_21859_MOESM5_ESM.xlsx-STA-NB-6_15min-vs-control-Kinase_Gene; 41467_2021_21859_MOESM5_ESM.xlsx-STA-NB-6_30min-vs-control-Kinase_Gene; and 1 more
Caption: 6385 and 6122 proteins expressed by STA-NB-6 and STA-NB-10 cells, respectively (Supplementary data 1). 6.**4**  Supplementary Data 4
Genes (153): CSNK1E VRK1 CDK7 TLK2 MOK MAPK11 PLK3 CAMK2B ARAF WEE1 PRKACA DMPK MARK3 PAK5 CAMK2A ATR PAK2 PAK1 CSNK2A1 CHEK1 NUAK2 PLK4 MAPK1 MAP4K4 PAK4 MINK1 NEK1 MAPK15 PRKDC PRKCZ PRKAA2 CDK1 CDK19 CDK5 CAMK2D STK25 CDK3 TTK MAPKAPK5 PDK2 ATM CAMK2G AURKB TLK1 CDKL5 ULK1 PRKCI ACTR2 LATS1 PRKCE TAF1 MAPK7 CDC42BPA MTOR MAP2K6 HIPK2 AKT2 MARK4 PRKG2 CDK2 CHUK PDPK1 MAPKAPK3 PDK1 MET RPS6KA3 MAPK13 MAPK8 MAPK9 AURKA PRKACG SGK3 ACVR2B MAP2K2 SGK1 RPS6KB1 PBK ERBB2 CSNK1D MAPK10 CSNK1A1 MAPKAPK2 STK11 RPS6KA2 PKMYT1 PRKCH PRKAA1 PRKG1 RPS6KB2 PRKACB CSNK1G2 CSNK2A2 AKT3 CAMK1G PRKCA CAMK4 BMPR1B STK38 MAP2K3 NEK4 MARK1 GSK3A MAPK12 CLK2 MAP4K5 GRK5 EIF2AK2 PRKCG CDK6 ROCK1 NEK2 PRKCD HIPK1 GRK2 PRKCB MELK RAF1 PAK6 MAP2K4 DAPK1 PAK3 TGFBR2 MAPK14 CAMK1 CDC7 BCKDK SGK2 ROCK2 PKD1 PIM1 UHMK1 MAP2K5 GRK6 IKBKB NLK MAPK3 CSNK1G1 CDK4 MAP2K7 CLK1 CILK1 MAP2K1 CLK4 RPS6KA1 AKT1 SRC GSK3B PLK1 CLK3 NUAK1 PRKD1 MKNK2 PRKCQ

Column: 41467_2021_21859_MOESM8_ESM.xlsx-STA-NB-10_15min-vs-control-Kinase_Gene; 41467_2021_21859_MOESM8_ESM.xlsx-STA-NB-10_30min-vs-control-Kinase_Gene; 41467_2021_21859_MOESM8_ESM.xlsx-STA-NB-10_60min-vs-control-Kinase_Gene; 41467_2021_21859_MOESM5_ESM.xlsx-STA-NB-10_15min-vs-control-Kinase_Gene; 41467_2021_21859_MOESM5_ESM.xlsx-STA-NB-10_30min-vs-control-Kinase_Gene; and 1 more
Caption: 6385 and 6122 proteins expressed by STA-NB-6 and STA-NB-10 cells, respectively (Supplementary data 1). 6.**4**  Supplementary Data 4
Genes (184): PRKCZ PDK1 MAPK8 RPS6KB1 EPHA2 NUAK2 BCKDK UHMK1 PRKACG CSF1R TEC CSNK2A1 RPS6KA1 ULK1 MAP2K3 PAK3 CDKL5 PRKG2 PLK3 PIM1 ROCK2 MAP2K1 MAPKAPK2 BLK EGFR MAPK3 PRKCI TLK2 CAMK1 MARK1 CAMK2G EPHA7 PRKDC PRKCB PRKD1 GSK3A PKMYT1 STK11 SGK1 PRKCE PAK4 MAP4K5 EPHA8 MAPKAPK3 PAK5 PBK TTK GRK6 AKT2 MAPK13 CDK3 EPHB2 ATM MELK EPHB3 AKT1 MAP2K6 CHUK NEK4 ABL1 CDK7 MAPKAPK5 PRKAA2 PAK1 STK25 MOK RAF1 MAPK14 CDK19 HIPK2 MAP4K4 EPHA4 CDC7 CHEK1 PLK4 CAMK2D MARK4 TYK2 CDK1 NTRK2 MAP2K2 RPS6KA2 TLK1 SGK2 CSNK1E MAPK10 LATS1 VRK1 ARAF MAPK7 FLT1 CSNK1G2 MTOR GRK5 MAP2K4 RPS6KB2 PRKCG CLK4 CSNK1G1 BTK HCK ITK MAP2K7 EPHB1 EPHA3 FGR MAPK1 BMPR1B NUAK1 MAPK11 RPS6KA3 PLK2 DMPK TXK ATR CAMK1G MATK ACTR2 IRAK1 FYN AKT3 CILK1 CDK5 SGK3 ROCK1 CLK1 PRKCH NEK2 PLK1 CLK3 NEK1 MAP2K5 LYN CAMK4 EPHA5 MAPK9 EPHA1 CSNK1A1 MINK1 PRKACB AURKB PRKCD MARK2 DAPK1 PDK2 CDK4 CDK6 PAK6 CAMK2B MARK3 PDGFRB SRC CSNK1D WEE1 PKD1 CDK2 PRKCQ HIPK1 ACVR2B TAF1 IKBKB PRKAA1 PRKACA TGFBR2 PRKG1 PRKCA MAPK12 AURKA BMX PDPK1 EIF2AK2 CAMK2A GRK2 ERBB2 PAK2 NLK EPHA6 CLK2 NEK6 RIPK3 CSNK2A2 MAPK15 GSK3B YES1

Column: 41467_2021_21859_MOESM5_ESM.xlsx-STA-NB-6_15min-vs-control-Substrate_Gene; 41467_2021_21859_MOESM5_ESM.xlsx-STA-NB-6_30min-vs-control-Substrate_Gene; 41467_2021_21859_MOESM5_ESM.xlsx-STA-NB-6_60min-vs-control-Substrate_Gene
Caption: cells, we employed an unbiased global- and phospho-proteomics approach in EGFL8-responsive STA-NB-6 versus non-responsive STA-NB-**1**  Supplementary Data 1
Genes (315): CLSPN SMAD1 EIF3C CREB1 TPPP UNG PSIP1 PPIG PAK1 KDM2B DMAP1 LASP1 ITPR3 SRPK1 ATRX MTA1 SMG1 DTL CBX5 SOX5 CCM2 FOXK2 BIN1 PAK4 DNMT1 CHERP TACC2 MAP1B COIL CCDC6 LARP6 GTF2I NBN LIMK1 HMGN1 CRK MPZL1 CDC26 ERF DDB2 CDK1 TPR RFFL HDAC7 EFHD2 KLC1 RBBP6 CDCA3 CLN3 VAMP2 SGTA RTN4 MED1 WNK2 SYN1 AKT1 SCML2 ATF7 UBE4B ATN1 MCM4 CERS4 EHBP1 NF1 PSMD1 RPTOR YAP1 GBF1 BCR DHX9 STK10 LPAR1 SP3 IRS2 DCP1A RAD50 CTR9 KIF14 LIN54 STRN3 RIN1 KIF23 BUB1 CHD4 GYS1 CDKL5 PNKP MEX3D DAXX FOSL2 CBX3 L1CAM RRN3 NOP56 SUZ12 EME1 COPB2 NCOR1 KDM1A CDC23 JUN ETV6 NEK1 NCOR2 WRN NUP88 KIF4A EAPP NCOA3 ARAF EZH2 FRY VAMP4 MYEF2 TSC2 PTPRU SNX1 RRP15 XRCC1 UBR5 KCNH2 RALY PLEC FOSL1 RPAP3 ZEB1 SOS1 FOXM1 EIF3J EIF3G SMC4 BRD1 TOP2A HDAC4 ROCK1 FLNA MATR3 SLK VDAC1 PML LARP1 PAK2 OSTF1 STRAP AATF FLNC SRRM1 SMCR8 JUND BCL9 XRCC6 LMNB1 RAF1 PA2G4 DNM1L BAG3 PRKRA SNW1 FOXO3 ZYX HDAC2 RTKN FEZ1 EGFR RAD21 NAGK KLC2 PGK1 CDC37 SIN3A SSRP1 GFPT1 DHX57 G3BP2 PARD3 ILKAP PDIA6 WASL RAD9A SENP6 CLK3 PTPRR SKA3 SETD2 PARP1 AEBP2 TBX2 RBM10 TGS1 ASAP1 GRK5 EVI5 LYST TIAM1 SENP3 PPID RBM39 PRKDC LEO1 RSF1 EIF3A PACS1 TNIP1 STX1A DKC1 PURB RET ABCF1 AKAP8 MCM3 GSK3B SRRM2 SAP30 EIF3D MAP4 CLIP1 STMN2 DEK TFPT SRSF9 SRF CDC5L FARP1 EIF3B MARK1 SUMO1 MBD2 PKN2 ATM PCM1 JUNB DSN1 GAB2 NAA15 MAX MCM2 AGO2 RIOK2 CDK13 BMPR2 BRD9 TRAF2 SRC TAF7 NDEL1 HUWE1 ASF1B NUP98 HMGA1 HERC1 FNIP1 IWS1 NR1D1 CAAP1 HSPB1 LMNA ERCC6 STX1B ERCC5 MTMR2 LATS1 DIDO1 GRK6 PIAS1 SHC1 HERC2 SF3B1 SON PDPK1 STMN1 TAF3 ADCY9 MDC1 MTA2 NDRG2 NCBP1 ORC6 MAVS CDC27 PATL1 MORC2 MAP1S TAF12 CD44 ROCK2 OXSR1 APC HSF1 RCC2 UIMC1 TERF2 ACACA XPC PHF12 TOP1 NUP50 SNIP1 MEF2D RBM12 MCM6 CLK4 XRCC4 UBE2O TFAP4 MELK EIF3K HDAC1 CCNL1 RBM15 ZFHX3 MED14 PHF6 MAF1 TFDP1 EMD

Column: 41467_2021_21859_MOESM5_ESM.xlsx-STA-NB-10_15min-vs-control-Substrate_Gene; 41467_2021_21859_MOESM5_ESM.xlsx-STA-NB-10_30min-vs-control-Substrate_Gene; 41467_2021_21859_MOESM5_ESM.xlsx-STA-NB-10_60min-vs-control-Substrate_Gene
Caption: cells, we employed an unbiased global- and phospho-proteomics approach in EGFL8-responsive STA-NB-6 versus non-responsive STA-NB-**1**  Supplementary Data 1
Genes (312): RPTOR PARD3 PHF12 AKAP8 DTL MORC2 CREB1 HDAC1 OSTF1 STAT3 SMCR8 TSC2 APC TNIP1 LIN54 CLK4 RAF1 SNX1 HUWE1 BAG3 MAP1B FOXK2 ZFHX3 PAK2 CHD4 MCM2 STK10 UNG CLIP1 DAXX CDC5L TPPP LMNB1 ORC6 DNM1L MYC RAD18 CAAP1 KLC1 SENP3 GRK6 DUT MTA2 EHBP1 AMPH EZH2 LASP1 NCOR1 MAF1 RAD9A DDB2 ACTN4 WASL HERC2 SRPK1 PSIP1 SMG1 RTKN EIF3J DEK KDM2B JUNB ZYX BMPR2 MELK DDX20 MEX3D UHRF1 MCM3 XRCC6 BUB1 VDAC1 NEK1 ERF BCL9 ATF7 MTA1 TOP2A ATN1 NUP98 MAP4 CERS4 SIN3A ERCC6 PKN2 ECT2 ATM TAF7 SUMO1 HSF1 CDK1 CDC26 SP3 CCNL1 STX1B L1CAM CHERP EIF3D ASF1B KDM1A ZEB1 MATR3 DHX57 LATS1 TGS1 TOP1 PEA15 TPX2 SSRP1 HSPB1 STMN1 NCOR2 MPZL1 EIF3B ETV6 MCM4 EIF3A EAPP DCP1A PCM1 SMAD1 PDIA6 SRP72 AEBP2 TACC3 RAD50 RET AATF KLC2 HMGA1 CTDP1 ATRX SETD2 TFDP1 PRC1 SCML2 PRKDC PYGO1 SRSF9 PARP1 XRCC1 TERF2 EME1 OXSR1 PSMD1 SYTL4 CDC27 VAMP2 G3BP2 JUND SP1 TNIK CLK3 MARK1 SON FYN GTF2I IRS2 CDKL5 COPB2 RBBP6 EIF3K GRK5 CLN3 KIF14 RSF1 NDRG2 NDEL1 CDCA5 HMGN1 RCC2 HDAC4 RPAP3 WRN ROCK2 CALD1 MBD2 GSK3B JUN NCOA3 PGAM1 SYN1 IWS1 KIF23 FNIP1 TFAP4 PNKP RIOK2 GFPT1 RTN4 GBF1 FLNA CBX3 MCM7 LYN FEZ1 DCK DCAF8 PAK1 RAD21 NBN HDAC2 BCR KIF11 RALY PML AKT3 SRC SNIP1 LARP1 SKA3 SNW1 CLSPN ADCY9 CCNH MSH6 RSRC2 CDK13 MYEF2 CBX5 SENP6 COIL FLNC CTR9 MAP7 PIAS1 MYCN MCM6 MTMR2 ILKAP SGTA XRCC4 DIDO1 STRAP DNMT1 FARP1 MED1 RRN3 PACS1 UBE2O FOXO3 TBX2 STIP1 SF3B1 STRN3 MDC1 SAP30 RBM12 NCBP1 CEP97 PTPRU SRRM2 SRRM1 TIAM1 PAK4 TPR NF1 PSMD2 EFHD2 SMC4 DKC1 DSN1 CCDC6 LEO1 PATL1 NPAT HERC1 NUP50 PA2G4 BIN1 PURB NAGK PDPK1 XPC GAB2 EIF3G WNK2 CRK MAP1S KLF3 SRF VAMP4 ABCF1 TAF12 CDC23 DMAP1 AKT1 PHF6 DGCR8 LARP6 MAX RBM39 NAA15 FOXK1 NOP56 EIF3C PPIG CCM2 ASAP1 BRD9 ROCK1 SUZ12 TACC2 HDAC7 BRD1 APBA1 EMD PRKRA KIF4A ERCC5 RBM15 SYMPK

Column: 41467_2021_21859_MOESM7_ESM.xlsx-Phosphoproteomics_STA-NB-6-Gene_names
Caption: STA-NB-6 versus non-responsive STA-NB-10 NB cells in a time-resolved manner. In total we identified 6**3**  Supplementary Data 3
Genes (1789): ATP8A1 KAT7 ZNF292 GAPVD1 PRKDC BPTF MCRS1 ZHX1 PPID RAB6A MAP4K4 LRP6 ZFC3H1 PPFIA3 MPZL1 SH3KBP1 ZC3H7B PCBP4 PRICKLE1 CYGB CIC TBX3 NIPBL RNF113A SAFB2 MAP1S CTNND1 CHD3 HUWE1 ATP7A HDLBP ZNF462 SLC2A13 EFNB2 CHD8 OSTF1 KIAA0930 SCN9A SRPRA BMP2K PRMT3 RNF4 TRAFD1 ATN1 RPRD2 ELAVL1 BACC1 ABR SMG1 CCDC88A TMEM233 CAMK2D PTPRR EEF1B2 EPHB2 ULK1 CEP170B FAM114A2 SCFD1 GPATCH2 NUP205 SYNPO RYBP DEK HDAC1 SRSF10 RBM15 CUX1 CERS4 RUNX1T1 NUCLEOLIN FTSJ3 TJP2 SRC SPIRE1 USP7 DDX20 DNAJB6 PRIM2 PDE4D RAI1 HMG20A CNKSR2 MFSD2A RRBP1 NCAPD3 PWWP2A GOLGA3 SCG5 SMARCAD1 VIRMA LATS1 DYNC1I1 ARL6IP4 GORASP2 NEIL2 DNTTIP2 PHLDB1 PSMD4 HNRNPK PTPRU ARID3A FNIP1 FCHO2 BABAM1 EHMT2 KANSL3 RPTOR SEC22B VIM VPS13D KIF20A SFSWAP RBM10 GPN1 RASAL2 RBM12B CLK3 GNB1 PKM NOL4 DARS1 DLG2 DSTN RIC8B SPRY4 NOP2 NUP188 CDC37 SETX YAP1 AEBP2 MLXIP NBN CPSF4 UBXN7 CHD4 SLC12A4 TRIO CTPS2 SLC7A6OS GTF3C4 ABCA2 HSD17B4 TBX18 ZHX3 EIF1AD SALL2 DTL AMOTL1 CCNY FAM133B MYH10 EEF2K JPT1 BRD8 TRIM24 YTHDC1 DDX39A SUZ12 DCX ACSS2 NUSAP1 PUM2 MTA2 BAIAP2L1 TUBGCP3 H1-2 MELK ERF L3MBTL2 PDE3A IRF2BPL IWS1 SMARCC2 HSPB1 SNAP25 PHC3 DYNC1LI2 PRKAA1 PRCC ACBD5 AATF PCBP1 EXOC1 POLR1G AFDN TGS1 NFIA ANKRD17 HAUS6 TBX2 MEF2D TACC2 ERCC6 BAZ1B FRMD4A TTF1 LMO7 SF3B1 FMNL3 POLR1A DCHS1 DTNA CLASP2 FMNL2 ZBTB38 PGRMC1 ANKRD13D GATAD2A NOP56 SORBS3 PSD3 CNOT12 MAP4 SPEN PLEKHG3 AGGF1 NUP107 BRD1 EIF5B NMD3 USP14 SH3PXD2A RNF20 SART1 MCM4 PKN1 TENM1 EIF4B IRF2BP2 MYEF2 ARHGAP17 PLEKHA6 TSC1 ARHGAP31 WDR55 MYCBP2 NOLC1 TAF15 SLC6A15 BCAS3 CPD PRR14L FLNC TK1 PACS2 EPC2 RUNDC3B TJP1 RPL22L1 SNIP1 CHD9 VTI1A TMEM108 CCM2 HSF1 DCTN1 NAP1L1 MAP2 PPP1R12B TTLL12 STARD3 FUS ZC3HC1 TNS1 PHF14 RPS6KB2 ARFGEF3 CDK17 MBD1 RALBP1 ADAM22 STAG2 G3BP2 NUP88 HIRA LIMA1 SIPA1L3 GTF2I NAV1 RETREG3 ADGRL1 HMGA1 BRWD1 CSTF2T CFL2 FUBP3 GPHN TEAD1 NCOR1 ABCC4 NUCB1 GJC1 NEFM NES SP4 PALM2AKAP2 EMD GPSM1 RPS17 VPS13A TANC2 GJA1 APBA1 RAB11FIP5 MED1 SMC6 CBX3 ATAT1 BCL7C EXOC6 POU2F1 SH3BP5L KNOP1 LASP1 TCF3 TMEM74B ERCC6L GTF3C1 STRN COG1 XRN2 ZNF638 PRR12 RPS6KA3 BIN1 APPL1 ERCC5 GTPBP1 ENO2 FAM76B RB1 SACS UTP14A CLSPN VDAC1 AKT1 PRKAB2 PIEZO1 ANLN CTTN USP5 WASF1 BBX SLC4A7 ATAD1 KLC2 ERRFI1 CASKIN2 PTMS MARK1 HOXD10 CREB1 NPDC1 EIF3A SUPT5H EIF2A PTPN14 CSTF2 PRRC2B FRMD6 ATXN10 NEMF TAF7 SETD1A CADM1 WDHD1 KDM6A RASSF3 RAVER1 TMEM169 PTGES3 WDR75 NRCAM RGS12 L3MBTL3 MECP2 POLA2 APC2 GTF3C6 PURB NCKAP5L MAVS USP8 STK3 SMC4 GYS1 DDX55 SLC23A2 TIAM1 MPP1 UBE2O RPRD1A ZFAND5 YWHAE CTTNBP2NL TRIM33 EEIG2 HNRNPDL ICE2 RUNDC3A AMPD2 ZRANB2 NECTIN1 RET RMDN3 NACAD ZEB1 PPP1R11 DHX29 PRPF40A HEXIM2 FLNA WRAP53 CAMK4 SPAG9 ZBTB21 TMF1 SKA3 RRP9 NOC2L ATXN2L DNAJC2 EVI5L IBTK MATR3 GPRASP2 UCKL1 MLF2 EPB41L5 GRIPAP1 PI4K2A GIGYF1 ASAP1 SLC20A2 TMEM63C LRRFIP1 TFIP11 MACF1 TAF12 HNRNPUL1 RAD50 ATAD5 RBM33 GINS2 MED24 DYNC1LI1 CDC42EP3 ZNF830 GRK5 POLR2A AUTS2 TRA2A YTHDC2 RANBP1 SHC3 ARHGAP11A NPM1 HABP4 ANKRD26 CPEB4 MAPK1 RPS6KA1 ALX1 PPP1R9B ZFHX4 ROCK2 ATP6V0A2 SLC12A6 MAP7D2 TASOR2 ABLIM1 USP16 PSMD1 ITSN2 HERC1 HEXIM1 ZMYM3 GATA3 STX1A PRKAR2A CAPZA2 ISL1 BZW2 PCNP DIP2B SMG9 ESYT2 GAP43 EAF1 CHGB PACS1 CARHSP1 PSMA3 G3BP1 SMAP2 DBN1 DOT1L FIP1L1 BAG6 DNM1L HDAC7 MCRIP1 PPAN CLCN5 ARAP1 EIF4G3 ARMCX4 GAL USP42 PPFIA2 PUM1 RICTOR ATF7 PHF10 AGAP3 RCOR2 ANKIB1 DOCK5 FAM234B CDK15 VPS50 DPYSL5 XPC HDGFL2 EBAG9 NEK9 UVSSA PPFIA1 CADM4 KIF13A RANGAP1 SAP130 SON SDE2 YBX1 PAFAH1B2 RPLP1 AKAP11 CHMP3 FAM177A1 RIF1 EZH2 TSLIG2 TOR1AIP1 PGM3 SIPA1L2 WTAP FNDC3A EIF4G2 ZBTB44 RPAP3 MYT1 SMCR8 PNKP PML SCAF1 DCLK1 RBM14 ESCO2 NOP14 SIPA1 EPB41L3 RAI14 RC3H1 SBNO1 FLII STX12 RBM20 LRCH1 PLEKHG4 SMARCA4 KAT5 MICALL1 NRDC ZC3HAV1 SYNPO2 CDR2L ZNF655 REPIN1 ARHGEF2 LSM14A PCYT1A VCAN PHAX RERE SLC35F6 YEATS2 WNK2 GFPT1 C11orf96 WAC PRKCE WNK1 NUDCD1 TLK1 SPTBN2 ATAD2 FOXO3 WAPL MICAL1 CENPO DYNC1I2 CNNM4 SEC16A AP3B2 SGIP1 PHOX2A IRF2BP1 ZBTB7A PPIP5K2 EFTUD2 DUSP4 THOC5 ZMYND8 ATXN7L3 AGO2 DTNBP1 MLLT1 ATP2B3 RANBP3 OGFR EHBP1 USP32 PCDH7 SF3A1 KHDC4 UBL7 RCC2 SAFB MKI67 GTF2F1 TPPP GRWD1 RTKN POP1 EPB41L2 TERF2IP XPO5 KANSL2 CBX5 MTFR1 SIRT1 PGBD1 CLK4 OGA BRSK2 ZC3H18 TASOR FERMT2 WASL FAM117B GBF1 NIFK PXN KIF23 RNF139 PPP6R1 NUP50 KIF13B LIMCH1 MEX3D DCAF10 CSNK1D C1orf52 PROX1 LPAR1 CEP112 SRPK1 MAPK8 TDP1 ARHGEF17 MBD2 AAGAB MTFR1L SF1 ZC3H8 CHTF18 JMY EDC3 INF2 CRTC1 NAA15 ROCK1 STK4 LARP1 NACA DACT3 ARHGAP39 SUGP2 PHF3 OSBPL8 PHACTR2 RBM15B MYC EFHD2 EPB41 PACSIN3 IPO5 ZNF513 RECQL5 RSF1 C2CD2L PKN2 ARFGEF1 STX1B BCL9 RAD23A ZYX ERBIN POGZ CHAF1A LEMD3 CCNYL1 PPP4R2 CCDC9 RRP8 FAM174C ARHGEF7 PRPSAP2 PINX1 SF3B2 GRK6 ETV3 XPO4 DMXL2 TRAPPC10 SLC10A4 ARVCF LARP6 RIPOR1 WBP11 TMEM184B ZFYVE19 GASK1B EIF4EBP1 SLC4A1AP SPRED2 TOMM70 MIGA1 ZNF609 TIMELESS MAX KIAA1143 RANBP2 MEPCE ADGRB1 STX7 PAK4 RIN1 UPF1 UNG MAP3K7 SHROOM3 GCFC2 SF3A3 PCF11 RALGAPA2 ARHGAP12 AHCTF1 MTMR7 BLOC1S3 KMT2B KDM2B RRP12 TRIM25 RIMS4 U2SURP SYNRG LARP4B CLIP2 DDX21 CRTC3 SLAIN2 CFL1 PRKAR1B MCC AAAS MPST PCDH18 LRCH4 PUS1 SMN1 PBRM1 ATRX MIA3 WIZ GOLGA4 MAP1B MTUS1 LIMK1 RING1 SAP30BP MPRIP TFPT IARS1 WDR70 TMEM87B H1-5 XRCC4 EIF6 TTC7B PRRT4 KDM5A HNRNPH1 PIAS2 ESS2 PWP1 SSBP2 CTPS1 PRPF31 NKAPD1 VDAC2 ELAVL4 MAML3 RFX7 LUC7L2 PIAS1 TP53BP1 SPRY2 NEK1 TMEM200A H1-3 PITPNC1 MADD ENTR1 CAD ATM CHERP SIPA1L1 BRD3 PODXL2 TGIF2 DNPH1 RPS6KA6 LYST PARP1 XPR1 RPS6KB1 BCLAF1 C2CD5 CC2D1A MTMR9 KPNA2 POLR1F SRRT RAD9A NUFIP2 JRK NME1 SLC38A2 JAKMIP1 ARID4B CHD7 PRKCA FOSL2 GPATCH8 ALDOA CEP43 NFXL1 TRIM28 MPHOSPH8 RBBP6 DDHD1 FHOD3 PPFIBP1 KTN1 SEC62 PIP4P2 NEDD4L RRP1B SUMO1 NAGK EEF1AKMT1 NDRG2 PDZD8 SP3 SUGT1 PRKRA ESF1 PPP1R12A CCDC97 ARHGAP35 SIK3 NUP35 FARP1 PLIN3 NGDN RPS6KC1 BLTP3A OSBPL11 LMNB1 PRAG1 TRIM2 STMN2 MRTFA ALS2 CDC5L H1-4 XRCC1 ATP2B1 C2CD2 PNISR PDZRN3 JPH1 SRCAP ZBED6 FAM53C FUNDC1 RSL1D1 HSPBP1 NCOA7 SRSF9 ARID1A FAM219A ATP2A2 SNX1 TXLNG DNLZ EPN2 UTP18 PPHLN1 ZNF106 NCAM1 DKC1 YWHAQ JUN FOXJ3 HDAC4 DHX16 TFAP4 PTPRN2 PTPN12 STRIP1 TMEM94 SOX5 HARS2 KPNA3 NCOR2 BOP1 CDC42EP4 USO1 KLF12 FAM169A PLA2G4A TFDP1 TNRC6B SNAPIN PABPN1 MTSS2 SRSF6 PFDN4 COIL STK26 SPINDOC NOB1 EIF2S2 TTC28 CNN3 TBC1D15 MED14 PTPN2 MSN RETREG2 STMN3 DIDO1 ZNF250 MIS18BP1 STARD3NL CCDC6 ZNRF2 STRN4 USP11 MSI1 PTPN13 SDAD1 SLC38A7 BCR CRMP1 MAST2 FOXC1 LIPE MTA3 PDS5B ETV6 STAG1 MFAP1 FRA10AC1 ABCF1 SRRM1 MCM3 JAKMIP2 HDGF ZFHX3 PHF6 SYNM APC RAB12 AKAP8 GAB1 TPI1 MYBBP1A KDM2A KIF26A PAXBP1 PTMA CLN3 RCOR1 CCAR2 OSBP GPALPP1 FOXK1 KDM4A SSBP3 KDM1A BOD1L1 CDS2 RIMS3 PLEKHA5 FNBP4 EI24 SNX27 RIC1 MRE11 REXO1 ZFYVE16 LRRFIP2 MTCL2 DDX1 RIC8A RACGAP1 MORC2 DCAF5 U2AF2 RAD21 TMEM87A STRN3 HCFC1 DUS3L DHX9 MAP7D1 PARD3 UGP2 MIDEAS SPECC1L SLC26A2 ARHGAP5 KANSL1 NECTIN3 GRAMD4 MBIP USP34 BSG SCG3 USP13 SCML2 FSD1L ZMYM2 SAMD4B FXR1 DPF2 ADD1 YJU2B CLINT1 FRY NELFA DOP1A LARP1B MTX3 TOM1 RRP15 PHIP NELFB CARMIL1 RRN3 BRD9 EIF4ENIF1 ANKLE2 SUPT6H JUNB KLHDC4 AFAP1 CLNS1A OTUD4 ANKHD1 ATF2 BRF1 MVD ZNF318 NDRG3 TSC2 DENND4A PSEN1 CAP1 ARHGAP32 PGRMC2 MAPT ZC3H4 RNH1 USP1 DDX41 PWP2 ARMC10 PPP6R3 RBM5 SH3RF1 TBC1D9B EME1 UPF3B TRIP12 MAP6 SYN1 NSFL1C STIM2 NR1D1 UBR4 ADGRA2 MON1B USP24 MACIR SLTM PAG1 PLCG1 NASP NOTCH2 EIF4EBP2 SUDS3 KHSRP SGTA PBK PTK2 BAG3 GTPBP4 TRIM46 NCOA3 DDX46 JMJD1C EPS15L1 HMGCR GSK3B ATL1 FXR2 TNIP1 LARP4 DDB2 KCTD12 SAC3D1 BCLAF3 TBC1D16 PDZRN4 PHRF1 RADIL ZNF687 DIS3 GLCCI1 PDCL FUBP1 ARHGEF11 PELP1 CAMSAP3 PRPF40B ITGA2 YY1 STARD13 FAM53B PHKB TERF2 KIAA1328 TBC1D2B ARHGAP1 USP47 AAK1 SCRT1 TTBK1 TMEM51 LIG1 AHNAK CLTC MSH6 PDLIM5 ZNF639 ATXN2 DEPTOR ATF7IP YWHAZ ZDHHC8 GRAMD1A VPS51 SHC1 PALM GIGYF2 CDK12 TCOF1 PHOX2B LZTS2 CENPC WRN SSBP4 H1-10 DNMT1 RSRC2 ABRAXAS2 AP3B1 AKAP12 SHCBP1 AKAP1 TJAP1 RSBN1L MACROH2A1 CDKL5 HTT TRIOBP NFATC2IP NUP98 FOXM1 PDZD4 KCTD15 UNC5B ZNF395 RALGAPA1 THRAP3 VAT1L PGM1 PACC1 EIF3G CBARP NRG1 MCM2 SYMPK PIKFYVE TRPS1 CIZ1 DCP2 RBM17 AHDC1 KIF1A VPS13B ZNF362 RFFL PDIA6 SARM1 AKAP8L OXSR1 NDEL1 RAF1 MARCKSL1 SLC7A14 REEP4 TFAM NF1 LRWD1 EIF3D RTN4 ASAP2 HJURP TMEM119 PI4KB FBXO38 VAMP4 KIF3A DNAJC5 RBM7 INO80 TRAF2 ARHGEF10 HOMER3 FKBP15 SENP3 ZNF148 GARRE1 SSRP1 SLC39A3 THUMPD1 MTRES1 NR2C2 ASH1L PHF12 SSX2IP INPP5F POLD3 UBE2Z SH2D3C RIOK2 NOL4L PRKD3 QSER1 FGD1 HELZ COPB2 LIN54 SMARCA5 RABL6 RIOK3 PFKP AKT1S1 PLEC TGFB1I1 PHC1 L1CAM BET1L ANK2 SCAF4 RABGAP1L BYSL CTDSPL2 PRKAR2B HDGFL3 ABL2 JRKL BAP1 RABGGTB STK39 SURF2 QSOX2 MEX3A CTU2 TLK2 EVI5 SLC12A7 DNAJC1 KPNA4 AFF1 SREK1 BCL2L13 MGA MIA2 CHRM2 CTNNA1 PPIP5K1 SPTAN1 HDAC2 CCDC25 TOP2A MYO18A RBM23 DGCR8 ZNF316 BCCIP GPKOW CAMKK2 ZNF574 CBX8 KSR1 HIVEP2 ARHGDIA BRSK1 PELO ASF1B FMN2 TSC22D4 NPY ZNF532 BMPR2 MLLT10 PRRC2A ANAPC1 ANKRD11 SERINC1 LARP7 DOCK10 KIF21A CDC27 SNRNP200 NAP1L4 DST EPB41L1 GAK SNW1 RRAGC TOP2B DDX42 NSD3 UBAP2L MARF1 NYAP2 ATXN7L3B PAGR1 TBC1D4 MIER1 SRGAP2 TMSB4X PAK1 TMEM230 MAF1 MGRN1 CRAMP1 TRIR RNF213 ATG4B TCP1 HIRIP3 ZBTB1 COG3 SENP6 SCAMP1 SAP30 CDCA3 PCDH1 GATAD2B WDR3 RFC1 SZRD1 SH3BP4 GAB2 MARK3 TANC1 HEATR6 MTMR2 PGK1 RIMBP2 TMEM63B REPS1 ARHGEF40 UNC5C PRP4K KAT8 ZNF358 FNIP2 MAPK3 PCIF1 RABGAP1 TWIST1 KMT2A MPHOSPH10 FASN URI1 RTN3 YTHDF2 DENND2A NDE1 CLASP1 SACK1D SEC31A RAD54L2 ZNF608 ARK2N VGF PBX2 HLTF FAM131B JUND UBR1 PAPOLA UBE4A PARG KIF2A ST13 RIMS2 PPP1R35 WDR62 PHC2 DHX57 STK10 HNRNPC TBC1D10B ARHGEF12 CDC23 KIF14 PKP4 SERBP1 CTR9 CAAP1 PNN LIN37 LGR5 KRI1 GOLM1 LTV1 FOXP1 NCBP1 C1orf21 AP3D1 DCP1B RCOR3 MACO1 ANKS3 SNAPC4 ZCRB1 LUZP1 TMX1 UNK CEP170 LEO1 CFDP1 SRF PABIR2 NRBP1 CALD1 STK24 FAM171A2 HNRNPA2B1 GINS4 YJU2 EDC4 CDR2 PTPRG TLE3 ADD2 ZC3H13 VAPB SCG2 TPR WASHC2C PDLIM4 ANKS1A MYSM1 PCDHB16 FNBP1L SAMD1 MTMR3 DDX54 MAML1 RAB3GAP2 ATG2B ALKBH5 CYBC1 MTMR12 CPSF2 NUP153 CRK PRPF6 CCDC82 PDAP1 EXOSC9 CEBPZ KCNH2 FOSL1 ARRB1 UTP3 DMAP1 GCC1 RBM19 CDC26 DISP2 SMG6 ANK3 NAB2 CTNNA2 PDE4B NOP58 KIF21B XPO6 ZKSCAN2 SRRM2 SCAF11 PRPF38A WDR7 PPFIBP2 CNPY2 HIC1 ATP11C IGF2R TBC1D25 PAK2 CHLSN SKIC2 SCAF8 ELAC2 FAM193A EIF3J ARFGEF2 PSIP1 ZDHHC5 NUP62 CNOT4 STAT5B RFLNB RALY PPIG NCOA5 GIT1 MSL3 TNS3 ATG9A THOP1 RBM8A NEDD1 NUCKS1 CTNNB1 KANK2 RELCH LGALSL SLK ABCB1 PA2G4 CANX RAPGEF1 DLG5 PCM1 GEMIN8 RRM2 POM121C HTATSF1 ERCC8 GPATCH1 INO80E R3HDM1 PLEKHG2 CHCHD3 BRD2 EIF5 FEZ1 TGOLN2 PJA1 CAMSAP2 DOCK11 WDR44 ADNP ABCC1 COPA ACIN1 SASH1 CDK13 GPRIN1 USP10 RBM4 PRRC2C TMPO EIF3B ADCY9 XRCC6 ADD3 TTYH3 HACD3 AFF4 PATL1 VPS13C EAPP MDC1 INA EML4 FAM171A1 LYSMD1 PLEKHM3 ZNF768 NCAPD2 SIN3A IRS2 CHGA ILKAP DCP1A TMEM176B EPHB4 AGPS SNRNP70 GGNBP2 LMBRD1 KDM3B STMN1 MEAF6 NONO DHX34 RNF214 CTNNBL1 CSNK2B CPSF7 KLC1 PALM3 GSE1 CLIP1 CSTF3 EGFR DAXX PABIR1 CMTR1 DLGAP4 PRDM2 ZMYM4 ARAF EP400 BUB1 TMCC1 MTA1 LRP12 CENPF ICE1 SLC20A1 ERCC6L2 MYT1L NSUN2 PRPF38B CD2BP2 PHYHIPL EIF3K SMAD5 C12orf43 UBR5 HMGN1 INCENP SOS1 NUP133 KLC4 TOX4 ZFPM1 TUT4 ADGRL3 TFG KCTD1 CCNL1 USP15 AGFG1 GIT2 UBN1 TRIP11 NIBAN2 RPRD1B NUMA1 RBM39 UBE4B SAP30L PTPDC1 MARCKS TMCC3 ANAPC4 CLASRP ZNF24 GPATCH2L CSRP1 FOXK2 DENND4C SCARF2 TAF3 PHF2 NAF1 BRWD3 ORC6 NAA10 FBXL20 PID1 ANTXR1 STRAP PRKAR1A SORT1 ITPR3 LRRC47 ITGA5 TOP1 FTH1 CRKL TOMM22 VPS37A BCL7B DOCK7 SETD2 AKAP13 SIRT2 LMTK2 CMIP NCAPG NFIB UHRF1 WDR47 RBM12 DSN1 SLC38A12 CD44 EPRS1 SRP72 UIMC1 GPR155 MAP1A PNPLA2 PRUNE2 DENR SEMA4C CCDC86 MCM6 NBEA RC3H2 ACACA HS1BP3 RPS3 CHMP7 BRD4 DPYSL2 RBM6 HERC2 PGM2L1 CHTOP PIP4K2B CHAMP1 NFATC4 NOL8 NSRP1 LAMTOR1 TBC1D5 HNRNPU CDC42EP1
